Paper: PMC11662834
Gene lists read by software from the paper's tables and supplementary files (Rummagene). Names were converted to human gene symbols, whatever the organism studied; row order is not kept.

Column: 13046_2024_3253_MOESM1_ESM.docx-4-1
Genes (7): B3GAT1, CD160, CD274, CTLA4, PDCD1LG2, TIGIT, TNFRSF14
